Paper: PMC12132226 (part 1 of 10)
Gene lists read by software from the paper's tables and supplementary files (Rummagene). Names were converted to human gene symbols, whatever the organism studied; row order is not kept.

Column: media-1.xlsx-Cl_0-symbol
Genes (1839): A2ML1, AARS1, ABCA1, ABCB4, ABCC1, ABCC2, ABCE1, ABCG2, ABHD18, ABLIM1, ACAA2, ACAD9, ACADL, ACADVL, ACAT1, ACE, ACER3, ACSBG2, ACSL3, ACSL4, ACSS2, ACSS3, ACTB, ACTG1, ACTN1, ACTR10, ACTR2, ACTR3, ADA, ADAM10, ADAM23, ADARB2, ADD1, ADH5, ADSL, AFDN, AFG1L, AFG3L2, AGAP1, AGAP3, AGBL2, AGO1, AGO2, AGO3, AGRN, AHCY, AHCYL2, AK1, AK2, AK5, AK7, AK9, AKAP17A, ALDH2, ALDH3B1, ALDH6A1, ALG1, ALKBH3, AMD1, AMPD2, AMT, ANAPC4, ANK2, ANK3, ANKRD17, ANKRD44, ANKZF1, ANO7, AP1M1, AP1S2, AP2A2, AP2M1, AP3B2, AP3D1, APAF1, APBA1, APEH, API5, APMAP, APP, AQP4, AQR, ARCN1, ARF1, ARF5, ARFGAP2, ARFGEF2, ARHGAP15, ARHGAP21, ARHGAP8, ARHGDIA, ARID2, ARIH2, ARL16, ARL8B, ARPC5L, ARPP19, ASF1B, ASH1L, ASL, ASNSD1, ASPSCR1, ASS1, ATAD1, ATAD3B, ATG3, ATIC, ATP10A, ATP10B, ATP1A1, ATP2B3, ATP5F1A, ATP5F1B, ATP5MC2, ATP5MG, ATP5PO, ATP6V0B, ATP6V0C, ATP6V1A, ATP6V1B2, ATP6V1C1, ATP6V1E1, ATP6V1G2, ATP8A1, ATP9B, ATRAID, B3GLCT, BAK1, BANF1, BAP1, BAZ1B, BBOF1, BBS1, BBS2, BBS5, BBS7, BCAT1, BCL2L1, BCL7A, BEST2, BIRC6, BKGD, BMS1, BPTF, BRAP, BRD3, BRD7, BRF1, BSDC1, BTBD10, BTF3, BTRC, BUD31, C11orf65, C1QTNF3, C1orf50, C2CD3, CA13, CACNA1H, CACNA2D2, CACNA2D3, CACNB1, CACTIN, CACYBP, CADPS, CALM2, CALR, CALU, CAMK2D, CAMSAP2, CANX, CAP1, CAPN3, CAPN5, CAPN9, CAPRIN1, CAPSL, CAPZA2, CAPZB, CASD1, CASK, CASP7, CASZ1, CATIP, CAV1, CAV3, CBFB, CBL, CBR1, CBX1, CBX3, CC2D1A, CC2D2A, CCAR1, CCDC124, CCDC146, CCDC170, CCDC180, CCDC191, CCDC33, CCDC39, CCDC40, CCDC57, CCDC63, CCDC66, CCDC77, CCDC81, CCDC88A, CCDC93, CCNG2, CCNK, CCNL1, CCNQ, CCNT2, CCNY, CCT2, CCT4, CCT5, CCT6A, CCT7, CD151, CD63, CD9, CDC37, CDC42, CDC42BPA, CDC50A, CDC5L, CDIP1, CDK11B, CDK12, CDK18, CDK2AP2, CDK5R1, CDK5RAP3, CDKL1, CDV3, CELF2, CELF5, CELSR1, CEP104, CEP112, CEP131, CEP135, CEP162, CEP290, CEP43, CEP83, CEP89, CEP95, CERS2, CETN1, CFAP100, CFAP107, CFAP157, CFAP184, CFAP206, CFAP210, CFAP251, CFAP276, CFAP298, CFAP43, CFAP44, CFAP45, CFAP52, CFAP53, CFAP54, CFAP57, CFAP58, CFAP65, CFAP69, CFAP70, CFAP91, CFDP1, CFL1, CHAC1, CHAT, CHD2, CHD4, CHD6, CHD9, CHERP, CHL1, CHMP2A, CHMP3, CHMP4A, CHMP5, CHMP6, CHORDC1, CHRNA4, CIMAP1A, CIMIP1, CISD2, CKAP5, CLASRP, CLCA4, CLIC4, CLINT1, CLIP1, CLK2, CLK4, CLPTM1, CLPX, CLSTN1, CLSTN2, CLTA, CLTC, CLUH, CLYBL, CNBP, CNGA3, CNIH1, CNNM2, CNOT1, CNOT4, CNOT6, CNOT7, CNTN2, CNTNAP2, CNTRL, COA6, COASY, COG5, COL11A1, COL11A2, COL1A1, COL1A2, COL24A1, COL4A1, COL5A2, COPA, COPB1, COPB2, COPG2, COPS2, COPS3, COPS6, COPS7B, COPZ1, COQ2, COQ5, CORO1C, COTL1, COX4I2, COX5A, CPE, CPNE5, CPOX, CPPED1, CPSF3, CPT1B, CREB3L1, CREBBP, CRHR1, CRKL, CROCC, CRYL1, CS, CSDE1, CSK, CSNK1A1, CSNK2A1, CSNK2B, CSTF2, CSTF3, CTNNB1, CTNNBL1, CTPS1, CTR9, CTSD, CTSV, CTTN, CUL1, CUL2, CUL3, CUX1, CWC15, CXXC1, CXorf58, CYB561, CYB5A, CYB5R3, CYC1, CYCS, CYFIP2, CYLD, CYTH1, DAB2IP, DAD1, DAGLB, DAPK1, DAXX, DAZAP1, DBI, DBNL, DCC, DCDC2, DCP1A, DCTN1, DDOST, DDRGK1, DDX1, DDX17, DDX21, DDX23, DDX39B, DDX3X, DDX4, DDX42, DDX46, DDX5, DDX6, DENND5B, DESI2, DGKB, DGKQ, DHRS12, DHX38, DHX58, DHX8, DHX9, DICER1, DIP2A, DIP2C, DISP1, DLAT, DLD, DLG2, DMD, DMXL1, DNA2, DNAAF3, DNAAF4, DNAH1, DNAH10, DNAH17, DNAH3, DNAH5, DNAH6, DNAH7, DNAH9, DNAI1, DNAI2, DNAJA1, DNAJA3, DNAJA4, DNAJB1, DNAJB8, DNAJC1, DNAJC11, DNAJC2, DNAJC25, DNAJC3, DNAJC7, DNAJC8, DNALI1, DNLZ, DNM1, DNM3, DOC2B, DOCK1, DOCK3, DOCK9, DOHH, DOT1L, DPH7, DPP3, DPP6, DPYSL2, DPYSL3, DPYSL5, DRC1, DRC10, DRC11, DRC2, DRC4, DRC7, DSCAM, DST, DTNA, DTYMK, DUS2, DUSP10, DUSP14, DUSP15, DVL2, DYM, DYNC1H1, DYNC1I1, DYNC2H1, DYNC2I1, DYNLL1, DYNLRB2, DYNLT1, DYNLT2B, DYNLT4, DYRK1A, DYSF, DZANK1, E2F4, ECE2, EDC4, EDF1, EEF1A1, EEF1B2, EEF1G, EEF2K, EEFSEC, EFCAB5, EFCAB6, EFHC1, EFHC2, EFR3B, EFTUD2, EGFLAM, EGR1, EHD4, EIF1AX, EIF1B, EIF2S2, EIF2S3, EIF3A, EIF3B, EIF3C, EIF3D, EIF3E, EIF3F, EIF3H, EIF3I, EIF3K, EIF3M, EIF4A3, EIF4E1B, EIF4G1, EIF4G2, EIF4G3, EIF4H, EIF5, EIF5A, EIF5AL1, EIF5B, ELAPOR2, ELMO2, ELOVL3, EMC1, EMC10, EMC3, EMC7, EML1, EML6, ENKUR, ENO1, ENPP4, ENPP6, ENTPD1, ENY2, EPB41, EPB41L2, EPB41L3, EPC1, EPN2, EPRS1, EPS15L1, ERBB4, ERC1, ERCC6, ERH, ERLIN2, ERP29, ESD, ETF1, ETFB, EWSR1, EXD2, EXO1, EXOC1, EXOC3, EXOSC7, FABP3, FABP7, FAF1, FAF2, FAM120B, FAM135A, FAM221A, FAM227B, FAM32A, FARS2, FAT1, FAU, FAXDC2, FBL, FBN2, FBXW11, FCHSD2, FERMT2, FGFR1OP2, FGFR4, FHAD1, FHIP1A, FKBP15, FKBP1B, FKBP2, FKBP4, FKBP8, FLI1, FLII, FLOT1, FLOT2, FMNL2, FMR1, FNDC3A, FRG1, FRYL, FSCN1, FSIP1, FTCD, FTH1, FTSJ3, FXR2, FYN, FZD4, GABARAP, GABRB3, GANAB, GAPDH, GAR1, GART, GATA4, GATM, GCC1, GCC2, GCLM, GCN1, GDI1, GFM1, GFPT2, GGT1, GHITM, GK, GLG1, GLIPR1, GLIPR1L1, GLIPR2, GLRA2, GLRA3, GLUD1, GLUL, GMPPB, GNA13, GNAL, GNAO1, GNAQ, GNAS, GNB4, GNG12, GNG7, GOT1, GOT2, GPATCH1, GPATCH3, GPATCH4, GPC4, GPC6, GPCPD1, GPD1, GPI, GPR107, GPT2, GPX4, GRAMD1A, GRIA1, GRIK2, GRIK3, GRIN1, GRIN3A, GRK6, GRN, GRPEL1, GSPT1, GSTM4, GTF2A2, GTF2B, GTF2F2, GTF3C5, GTPBP1, GTPBP4, GYG1, GYG2, H2AC1, H2AC20, H3-3A, H4C1, HACD2, HADHA, HCCS, HCN1, HDAC2, HDLBP, HEATR4, HEATR5B, HECTD1, HELZ, HELZ2, HERC2, HERPUD1, HEXB, HINFP, HIP1, HK2, HM13, HMCN1, HMG20A, HMGB1, HMGB2, HNRNPA2B1, HNRNPD, HNRNPDL, HNRNPF, HNRNPL, HNRNPUL1, HPCAL1, HPGDS, HSBP1, HSD17B10, HSF1, HSP90AA1, HSP90B1, HSPA4L, HSPA5, HSPA8, HSPA9, HSPD1, HSPE1, HSPG2, HTATIP2, HTR1A, HTT, HUWE1, HYDIN, HYPK, IAH1, IDH2, IFT140, IFT172, IFT57, IFT74, IFT81, IGFALS, IKBKE, ILK, ILKAP, IMPDH1, INO80, INPP5A, INPP5F, INSR, INTS6L, IPO5, IPO7, IQCH, IQUB, ISCU, ITGA5, ITGB1, ITPR1, ITSN1, IVNS1ABP, IWS1, JADE1, KARS1, KAT2B, KAT5, KATNIP, KCNAB2, KCNH3, KCNH7, KCNMA1, KDELR2, KDM1A, KDM1B, KDM2B, KDM3A, KDM5D, KDM6A, KEAP1, KHDRBS2, KHNYN, KHSRP, KIAA0319, KIAA0513, KIF15, KIF17, KIF19, KIF1A, KIF1B, KIF26A, KIF27, KIF2A, KIF3A, KIF3B, KIF5B, KIFBP, KLC2, KLKB1, KMT2C, KMT5A, KPNA4, KRR1, KRTCAP2, KYAT3, L2HGDH, LAMA1, LARP1, LARP1B, LARP6, LARS1, LASP1, LBR, LCMT2, LDB1, LEMD3, LENG8, LEO1, LETM1, LIAS, LIMS1, LIN37, LIN54, LIN7B, LIN9, LMF2, LMNA, LONP1, LOXHD1, LPCAT1, LRBA, LRIG2, LRP4, LRRC45, LRRC47, LRRC59, LRRC71, LRRCC1, LRRFIP2, LRWD1, LSG1, LSM1, LSM14A, LTA4H, LTK, LTN1, LUC7L, LUC7L3, LYPLA1, LZIC, LZTFL1, MACF1, MACO1, MADD, MAEA, MAGOHB, MAN2A1, MAN2C1, MANF, MAP2K6, MAP3K11, MAP3K2, MAP3K3, MAP3K4, MAP3K5, MAP3K7, MAP4K3, MAP4K5, MAPK10, MAPK11, MAPK3, MAPKBP1, MAPRE1, MARCHF5, MARK2, MARK3, MAT2A, MBD3, MBLAC1, MCEE, MCM5, MCM6, MCU, MDH1, MDH2, MDN1, ME1, MED19, MED23, MEIG1, MEIS2, METAP2, METTL14, METTL25, METTL6, MFAP1, MFN1, MFN2, MGST3, MIB1, MICOS10, MIEN1, MIF, MIIP, MIMS1, MLH1, MLX, MMUT, MNAT1, MNS1, MORC2, MORF4L1, MORN1, MORN3, MOV10L1, MPDZ, MPP2, MPPED1, MRAS, MRC1, MRC2, MROH1, MRPL12, MRPL17, MRPL46, MRPS16, MRPS25, MRPS35, MRPS5, MRPS6, MRPS9, MSH4, MSI1, MSI2, MSN, MT-CO1, MT-CO2, MT-ND2, MT-ND4, MT-ND5, MTA3, MTHFD1, MTOR, MTRFR, MTSS2, MVP, MYCBP, MYCBP2, MYEF2, MYG1, MYH11, MYL1, MYL12B, MYL6B, MYL9, MYO15A, MYO1E, MYO6, MYO7A, MYOF, NAA15, NAA20, NAA40, NACA, NALCN, NAP1L1, NAPEPLD, NARS1, NAV2, NCAM1, NCAPD2, NCAPH, NCBP1, NCLN, NCOA5, NCOR1, NCSTN, NDRG1, NDUFA10, NDUFA12, NDUFA13, NDUFA2, NDUFA6, NDUFA8, NDUFA9, NDUFAF3, NDUFB5, NDUFB8, NDUFB9, NDUFS1, NDUFS4, NDUFS5, NDUFV1, NEDD8, NEK1, NEK7, NEK8, NEMF, NEO1, NF1, NFAT5, NFIX, NFX1, NIPBL, NIPSNAP1, NISCH, NKX2-4, NME1, NME2, NME8, NNT, NOMO2, NOP10, NOP56, NOS1AP, NOSTRIN, NOTCH2, NPEPPS, NPHP1, NPR1, NR6A1, NRBP2, NRXN1, NSA2, NSD1, NSF, NTMT1, NTN1, NUB1, NUBP2, NUCB1, NUCLEOLIN, NUDC, NUDCD1, NUDCD3, NUDT18, NUDT9, NUP205, NUP210, NUP50, NVL, NWD2, ODAD3, ODAD4, ODC1, OGDHL, OGFOD1, OGFR, OGT, OLA1, OMA1, ONECUT1, OPLAH, OSBP2, OSBPL2, OSBPL9, OTOF, OTUD5, OXA1L, OXCT1, P2RX4, P4HB, PA2G4, PABPC4, PACRG, PAFAH1B1, PAK1, PAK3, PAM, PAM16, PAN3, PAPSS2, PARP1, PARP2, PARP3, PARVB, PBRM1, PBX3, PC, PCCA, PCCB, PCDH1, PCDH11X, PCDH11Y, PCDH9, PCDHB10, PCK1, PCK2, PCSK1, PCSK2, PDCD11, PDCD4, PDE2A, PDHB, PDIA3, PDIA4, PDIA5, PDS5B, PDXK, PELI2, PELO, PFDN2, PFDN4, PFDN5, PFDN6, PGBD3, PGD, PGK1, PGLYRP2, PGM1, PGM2, PGRMC2, PHACTR4, PHB1, PHF10, PHF5A, PHF7, PHKB, PHTF2, PI16, PI4KA, PIBF1, PICK1, PIGP, PIGT, PIK3C3, PIK3R1, PIM1, PITPNA, PITRM1, PIWIL1, PKD1L2, PKD2, PKD2L1, PKM, PKN2, PLAC8L1, PLCB4, PLCE1, PLD6, PLEKHB2, PLEKHM3, PLK1, PLOD1, PMM2, PNKP, PNN, PNP, PNPLA7, POGK, POLA1, POLG, POLH, POLR2A, POLR2B, POLR2K, POLRMT, POR, PPEF1, PPFIA1, PPFIA2, PPFIBP1, PPIB, PPIC, PPIG, PPM1A, PPME1, PPP1CA, PPP1R12B, PPP2CA, PPP2R1A, PPP2R2A, PPP3R1, PPP4R3A, PRDX2, PRDX3, PRDX5, PRELID3B, PRKACA, PRKAR1B, PRKAR2A, PRKCA, PRKCI, PRKCSH, PRKDC, PRMT1, PRMT8, PRP4K, PRPF19, PRPF31, PRPF38A, PRPF38B, PRPF6, PRPF8, PRPS1, PRSS12, PRXL2B, PRXL2C, PSD3, PSENEN, PSMA1, PSMA4, PSMB1, PSMB4, PSMB7, PSMC4, PSMC5, PSMD1, PSMD12, PSMD13, PSMD14, PSMD2, PSMD3, PSMD4, PTBP1, PTK7, PTPN23, PTPN4, PTPRN2, PTPRS, PTRH2, PURA, PYGM, QDPR, QPRT, RAB11A, RAB11FIP3, RAB1A, RAB28, RAB2A, RAB39B, RAB3C, RAB7A, RAB8A, RABGAP1L, RAC1, RAC2, RACK1, RAD21, RAD23A, RAD50, RAD54L2, RAF1, RALA, RALGAPA1, RAN, RANBP10, RAP1B, RAPGEF4, RARS1, RASGRF1, RASSF1, RASSF8, RBBP5, RBBP6, RBBP7, RBCK1, RBM10, RBM18, RBM22, RBM25, RBM39, RBM4, RBM8A, RBPMS, RBSN, RBX1, RCC1, RCN1, RCN2, RECQL, RECQL5, REEP6, RERE, REV1, RFC5, RGS5, RHOA, RIBC2, RIC1, RIGI, RIIAD1, RILPL1, RIMS2, RIPOR2, RMDN1, RMND1, RNASEH1, RNF123, RNF185, RNF217, RNF31, RNF40, RPGRIP1L, RPIA, RPL11, RPL12, RPL13, RPL13A, RPL17, RPL18, RPL18A, RPL19, RPL21, RPL22, RPL23, RPL23A, RPL24, RPL26, RPL27, RPL27A, RPL28, RPL29, RPL3, RPL30, RPL31, RPL32, RPL35A, RPL36, RPL36A, RPL37A, RPL38, RPL39, RPL5, RPL6, RPL7, RPL7A, RPL8, RPL9, RPLP0, RPLP1, RPLP2, RPN1, RPN2, RPS10, RPS11, RPS12, RPS13, RPS14, RPS15, RPS15A, RPS16, RPS17, RPS19, RPS2, RPS20, RPS21, RPS23, RPS25, RPS28, RPS3, RPS3A, RPS4Y1, RPS5, RPS6KB1, RPS6KB2, RPS7, RPS8, RPS9, RPSA, RRM1, RRM2, RRS1, RSBN1L, RSL24D1, RSPH1, RSPH14, RSPH3, RSPH4A, RSPH6A, RSPH9, RSRC2, RTF1, RTN1, RTRAF, RUNDC1, RUNX1, RUSF1, RUVBL1, RUVBL2, RXRA, RYK, RYR2, SAP18, SAR1A, SARAF, SARNP, SART1, SART3, SAXO2, SBF2, SCAMP1, SCAP, SCAPER, SCGN, SCLT1, SCN2A, SCO1, SCYL2, SDAD1, SDCBP, SDF2, SDHA, SDHB, SDHC, SDHD, SDSL, SEC11C, SEC13, SEC24C, SEC31A, SEC61B, SEC61G, SECISBP2L, SEL1L, SEL1L3, SELENOF, SELENOM, SELENOO, SELENOT, SELENOW, SENP7, SEPHS1, SEPTIN11, SEPTIN4, SEPTIN7, SERP2, SET, SETD2, SETMAR, SF1, SF3A1, SF3A2, SF3A3, SF3B1, SF3B2, SF3B3, SF3B5, SF3B6, SFSWAP, SGSM1, SGTB, SH3GLB1, SHANK2, SHANK3, SIDT1, SIN3A, SKI, SKP1, SLC12A5, SLC12A9, SLC15A2, SLC25A12, SLC25A24, SLC25A30, SLC25A44, SLC2A3, SLC30A2, SLC30A6, SLC30A9, SLC35E1, SLC38A11, SLC39A7, SLC40A1, SLC46A3, SLC4A10, SLC60A1, SLC6A5, SLC9B2, SLMAP, SLU7, SMAD3, SMAD4, SMARCA1, SMARCA4, SMARCA5, SMARCB1, SMARCC2, SMARCD1, SMC1A, SMC3, SMC4, SMDT1, SMG6, SMIM14, SMYD1, SMYD5, SNAP25, SND1, SNRNP200, SNRNP70, SNRPB, SNRPC, SNRPD2, SNRPD3, SNRPE, SNRPF, SNRPG, SNTB1, SNW1, SNX2, SNX25, SNX27, SNX32, SOAT1, SOD2, SORT1, SOX2, SPAG1, SPAG16, SPAG17, SPAST, SPCS1, SPCS2, SPCS3, SPEF2, SPEN, SPG7, SPINT3, SPON1, SPTAN1, SPTBN1, SPTLC1, SPTLC2, SRCAP, SRGAP1, SRGAP3, SRP54, SRP68, SRP72, SRPK3, SRPRA, SRPRB, SRRT, SRSF1, SRSF10, SRSF4, SRSF6, SSB, SSNA1, SSR1, SSR2, SSR3, SSRP1, ST13, STAM2, STIM1, STIP1, STK10, STK3, STK36, STK38L, STK4, STOM, STOML3, STPG4, STRIP1, STRN, STT3A, STUM, STX16, STXBP1, STXBP2, STXBP5, SUCLA2, SUGP1, SUGT1, SUPT16H, SUPT5H, SUPT6H, SUZ12, SVIL, SVOP, SYAP1, SYK, SYMPK, SYN2, SYNE1, SYNGR1, SYNGR2, SYP, SYT1, SYT11, SYT14, TACO1, TAF1, TAGLN3, TAOK1, TAOK2, TARDBP, TBC1D13, TBC1D15, TBC1D30, TBC1D31, TBCA, TCEA2, TCHP, TCP1, TDRD9, TDRKH, TECR, TEKT1, TEKT2, TEKT3, TEKT4, TENM2, TENT4A, TENT5C, TENT5D, TEP1, TEX2, TEX9, TFIP11, TH, THOC1, THOC2, TIA1, TIGD1, TIGD6, TIGD7, TIMCC, TKT, TLE3, TLN1, TM2D1, TM9SF3, TM9SF4, TMBIM1, TMED10, TMED2, TMED4, TMED7, TMEM107, TMEM115, TMEM129, TMEM143, TMEM147, TMEM14C, TMEM167A, TMEM184C, TMEM222, TMEM258, TMEM33, TMEM50B, TMF1, TMPRSS2, TMPRSS9, TNIK, TOB2, TOGARAM1, TOMM20, TOMM40, TOMM70, TOP1, TOP2A, TP63, TPD52L2, TPGS1, TPI1, TPK1, TPM1, TPM3, TPR, TPRG1, TPT1, TRA2A, TRA2B, TRAF2, TRAF3, TRAF4, TRAF5, TRAF6, TRAM1, TRAP1, TRAPPC11, TRHDE, TRIM33, TRIM9, TRIO, TRIP11, TRIP12, TRMT1L, TRPA1, TRPC6, TRPM2, TRPM3, TRPM7, TRPT1, TSFM, TSGA10, TSPAN11, TSPAN17, TSPAN9, TSPOAP1, TSTD1, TTC38, TTC6, TTLL7, TTLL8, TTLL9, TTN, TUBA1A, TUBA1C, TUBB4B, TUFM, TUSC3, TUT7, TXLNA, TXN, TXN2, TXNDC11, TXNDC9, TXNRD1, TXNRD2, TYMP, U2AF1, U2AF2, U2SURP, UBA1, UBA52, UBAC1, UBB, UBE2B, UBE2D2, UBE2G1, UBE2G2, UBE2I, UBE2L3, UBE2M, UBE2N, UBE2V1, UBE2Z, UBE4A, UBL3, UBL5, UBQLN1, UBR2, UBR3, UBR4, UBR5, UBXN4, UCHL3, UCHL5, UFC1, UFL1, UNC13B, UNC50, UNC5B, UNC80, UNG, UPF1, UPF3B, UQCC1, UQCRC1, UQCRFS1, UQCRQ, USP14, USP2, USP5, USP6NL, USP7, UTP14A, VAPA, VBP1, VCP, VDAC1, VDAC2, VMP1, VPS13B, VPS13C, VPS28, VPS29, VPS35, VPS37C, VPS45, VPS4A, VWA3A, VWA3B, VWA5A, WAPL, WASL, WDFY3, WDR46, WDR47, WDR49, WDR70, WDR81, WDR82, WDR83OS, WDR86, WNK1, WSB1, WWOX, XBP1, XIRP2, XPA, XRCC5, XRN1, XRN2, XRRA1, YBX2, YBX3, YIF1B, YIPF3, YME1L1, YPEL5, YTHDC1, YTHDF2, YWHAE, YWHAZ, ZBED5, ZBED8, ZC2HC1A, ZC3H12C, ZCWPW1, ZDHHC2, ZDHHC3, ZFAND5, ZFR, ZGPAT, ZMPSTE24, ZMYM2, ZMYND11, ZNF207, ZNF226, ZNF333, ZNF346, ZNF878, ZNFX1, ZNRD2, ZRANB1, ZRANB2, ZRSR2

Column: media-1.xlsx-Cl_1_0-symbol
Genes (1768): A2ML1, AAMDC, AARS1, ABCA1, ABCB4, ABCC1, ABCC2, ABCE1, ABCG2, ABHD18, ABLIM1, ACAA2, ACAD9, ACADL, ACADVL, ACAT1, ACE, ACLY, ACSL3, ACSL4, ACSS2, ACSS3, ACTB, ACTG1, ACTN1, ACTN2, ACTR10, ACTR1A, ACTR2, ACTR3, ADA, ADAM10, ADAM23, ADAR, ADARB2, ADD1, ADH5, ADSL, AFDN, AFG1L, AFG3L2, AGAP1, AGAP3, AGBL2, AGO1, AGO2, AGO3, AGRN, AHCY, AHCYL2, AK1, AK2, AK5, AK7, AK9, AKAP17A, ALDH2, ALDH3B1, ALDH6A1, ALG1, ALKBH3, AMPD2, ANAPC4, ANK2, ANK3, ANKRD17, ANKRD44, ANKRD50, ANO8, ANPEP, AP1M1, AP1S2, AP2A2, AP2M1, AP3B2, AP3D1, APAF1, APBA1, APEH, API5, APMAP, APP, AQP4, AQR, ARCN1, ARF1, ARF5, ARFGAP2, ARFGEF2, ARHGAP15, ARHGAP21, ARHGAP8, ARHGDIA, ARID2, ARIH2, ARL16, ARL8B, ARPC5L, ARPP19, ARRB2, ARVCF, ASF1B, ASH1L, ASL, ASNSD1, ASPSCR1, ATAD3B, ATG3, ATIC, ATP10A, ATP10B, ATP1A1, ATP2B3, ATP5F1A, ATP5F1B, ATP5MC2, ATP5MG, ATP5PO, ATP6V0B, ATP6V0C, ATP6V0D1, ATP6V1B2, ATP6V1C1, ATP6V1E1, ATP6V1G2, ATP8A1, ATP9B, ATRAID, B3GLCT, BAK1, BANF1, BAP1, BAZ1B, BBOF1, BBS2, BBS7, BCAT1, BCHE, BCL2L1, BCL7A, BEST2, BIRC6, BKGD, BMS1, BPTF, BRAP, BRD3, BRD7, BRF1, BSDC1, BTAF1, BTBD10, BTF3, BTRC, BUD31, C11orf65, C1QTNF3, C1orf50, CA13, CACNA1H, CACNA2D2, CACNA2D3, CACNB1, CACTIN, CACYBP, CADPS, CALM2, CALR, CALU, CAMK2D, CAMSAP1, CAMSAP2, CANX, CAP1, CAPN3, CAPN9, CAPRIN1, CAPSL, CAPZA2, CASD1, CASK, CASP7, CASZ1, CATIP, CAV1, CAV3, CBFB, CBL, CBLL1, CBR1, CBX1, CBX3, CC2D1A, CC2D2A, CCAR1, CCDC124, CCDC146, CCDC170, CCDC191, CCDC33, CCDC39, CCDC40, CCDC57, CCDC63, CCDC81, CCDC88A, CCDC93, CCNG2, CCNK, CCNL1, CCNQ, CCNT2, CCNY, CCT2, CCT4, CCT5, CCT6A, CCT7, CD151, CD63, CD82, CD9, CDC37, CDC42, CDC42BPA, CDC50A, CDC5L, CDIP1, CDK11B, CDK12, CDK18, CDK5R1, CDKL1, CDV3, CELF2, CELF4, CELF5, CELSR1, CEP112, CEP131, CEP135, CEP162, CEP290, CEP43, CEP83, CEP89, CERS2, CERT1, CETN1, CFAP100, CFAP107, CFAP157, CFAP206, CFAP210, CFAP251, CFAP298, CFAP43, CFAP44, CFAP45, CFAP52, CFAP53, CFAP54, CFAP57, CFAP58, CFAP69, CFAP70, CFAP91, CFDP1, CFL1, CHAC1, CHAF1B, CHAT, CHD2, CHD4, CHD6, CHD9, CHERP, CHMP2A, CHMP3, CHMP4A, CHMP5, CHORDC1, CHRNA3, CHRNA4, CHRNA9, CIMAP1A, CIMIP1, CISD2, CKAP5, CLASP1, CLASRP, CLCA4, CLIC1, CLIC4, CLINT1, CLIP1, CLK2, CLK4, CLPTM1, CLPX, CLSTN1, CLSTN2, CLTA, CLTC, CLUH, CMPK1, CNBP, CNGA3, CNNM2, CNOT1, CNOT4, CNOT6, CNOT7, CNP, CNTN2, CNTRL, COA6, COASY, COG1, COG5, COL11A1, COL11A2, COL24A1, COL4A1, COL5A2, COPA, COPB1, COPB2, COPS2, COPS3, COPS6, COPS7B, COPZ1, COQ2, COQ5, CORO1C, COTL1, COX4I2, COX5A, CPE, CPEB3, CPLX1, CPNE5, CPNE8, CPNE9, CPOX, CPPED1, CPSF3, CREB3L1, CREBBP, CRKL, CROCC, CRYL1, CS, CSDE1, CSK, CSNK1A1, CSNK2A1, CSNK2B, CTNNB1, CTNNBL1, CTPS1, CTR9, CTSD, CTTN, CUX1, CWC15, CXorf58, CYB561, CYB5A, CYC1, CYCS, CYFIP2, CYLD, DAB2IP, DAD1, DAGLB, DAPK1, DAXX, DAZAP1, DBI, DBNL, DCC, DCDC2, DCP1A, DCTN1, DDOST, DDX1, DDX17, DDX21, DDX23, DDX39B, DDX3X, DDX4, DDX46, DDX5, DDX6, DENND5B, DESI2, DGKB, DGKQ, DHX38, DHX58, DHX8, DHX9, DICER1, DIP2A, DIP2C, DIRAS2, DISP1, DLAT, DLD, DLG2, DMD, DMXL1, DNA2, DNAAF3, DNAAF4, DNAH1, DNAH10, DNAH3, DNAH5, DNAH6, DNAH7, DNAH9, DNAI1, DNAJA1, DNAJA3, DNAJA4, DNAJC1, DNAJC11, DNAJC2, DNAJC25, DNAJC3, DNAJC7, DNAJC8, DNALI1, DNLZ, DNM1, DNM3, DOC2B, DOCK1, DOCK3, DOCK9, DOHH, DOT1L, DPP3, DPP6, DPYSL2, DPYSL3, DPYSL5, DRC1, DRC10, DRC11, DRC2, DRC4, DRC7, DSCAM, DST, DTNA, DTYMK, DUS2, DUSP10, DVL2, DYM, DYNC1H1, DYNC1I1, DYNC2H1, DYNLL1, DYNLRB2, DYNLT1, DYNLT2B, DYNLT4, DYRK1A, DYRK1B, DYSF, E2F4, ECE2, EDC4, EDF1, EEF1A1, EEF1B2, EEF1G, EEF2K, EFCAB5, EFHC1, EFR3B, EGFLAM, EGR1, EIF1AX, EIF1B, EIF2S3, EIF3A, EIF3B, EIF3C, EIF3D, EIF3E, EIF3F, EIF3H, EIF3I, EIF3K, EIF3M, EIF4A3, EIF4E1B, EIF4G1, EIF4G2, EIF4G3, EIF4H, EIF5, EIF5A, EIF5AL1, EIF5B, ELAPOR2, ELAVL4, ELMO2, ELOB, ELOVL3, EMC1, EMC10, EMC3, EMC7, EML1, ENO1, ENPP4, ENPP6, ENY2, EPB41, EPB41L2, EPB41L3, EPC1, EPN2, EPRS1, EPS15L1, ERBB4, ERC1, ERCC4, ERH, ERI1, ERLEC1, ERLIN2, ERP29, ESD, ETF1, ETFB, EWSR1, EXD2, EXO1, EXOC1, EXOC3, EXOSC7, EXT1, FABP3, FABP7, FAF1, FAF2, FAM120B, FAM135A, FAM227B, FAM32A, FAN1, FARP2, FARS2, FAT1, FAU, FBN2, FBXL16, FBXW11, FCHSD2, FERMT2, FEZ1, FGFR1OP2, FGFR4, FHIP1A, FHL3, FKBP15, FKBP1B, FKBP2, FKBP4, FKBP8, FLOT1, FLOT2, FMNL2, FNDC3A, FRMD5, FRYL, FSCN1, FTCD, FTH1, FTSJ3, FXR2, FYN, FZD4, FZD5, GABARAP, GANAB, GAPDH, GAR1, GART, GAS2L1, GATM, GCC1, GCC2, GCLM, GCN1, GDI1, GFM1, GFPT2, GGT1, GHITM, GK, GLDC, GLG1, GLIPR1, GLIPR1L1, GLIPR2, GLRA2, GLRA3, GLUD1, GLUL, GNA13, GNAL, GNAO1, GNAQ, GNAS, GNB4, GNG12, GNG7, GOT1, GOT2, GPATCH1, GPATCH4, GPC4, GPC6, GPCPD1, GPD1, GPI, GPN1, GPR107, GPX4, GRAMD1A, GRHPR, GRIA1, GRIK2, GRIK3, GRIN1, GRIN3A, GRK3, GRK6, GRN, GRPEL1, GSTM4, GTF2A2, GTF2B, GTF3C5, GTPBP1, GTPBP4, GYG2, H2AC1, H2AC20, H3-3A, H4C1, HADHA, HCN1, HDAC2, HDAC8, HDLBP, HEATR5B, HECTD1, HELZ, HELZ2, HERC2, HERPUD1, HEXB, HFM1, HIP1, HK2, HM13, HMCN1, HMG20A, HMGB1, HMGB2, HNRNPA2B1, HNRNPD, HNRNPDL, HNRNPF, HNRNPL, HNRNPUL1, HPCAL1, HPGDS, HSBP1, HSD17B10, HSF1, HSP90AA1, HSP90B1, HSPA4L, HSPA5, HSPA8, HSPA9, HSPD1, HSPE1, HSPG2, HTATIP2, HTR1A, HTT, HUWE1, HYDIN, HYPK, IDH2, IFT140, IFT172, IFT74, IGFALS, IKBKE, ILK, ILKAP, IMPDH1, INHBE, INO80, INPP1, INPP5A, INPP5B, INPP5F, INSR, INTS6L, IPO5, IPO7, IQUB, ISCA1, ISCU, ITGA5, ITGA8, ITGB1, ITSN1, IVNS1ABP, IWS1, JADE1, JAG1, JPH3, KARS1, KAT5, KCNAB2, KCNC2, KCND1, KCNH3, KCNH7, KCNK3, KCNMA1, KCNN3, KCNQ5, KCTD16, KDELR2, KDM1A, KDM1B, KDM2B, KDM3A, KDM5D, KDM6A, KEAP1, KHDRBS2, KHNYN, KHSRP, KIAA0513, KIF15, KIF16B, KIF17, KIF19, KIF1A, KIF1B, KIF26A, KIF27, KIF3A, KIF3B, KIF5B, KLC2, KLKB1, KMT2C, KMT5A, KMT5B, KPNA4, KRR1, KRTCAP2, L2HGDH, LAMA1, LARP1, LARP1B, LARS1, LASP1, LBR, LCMT2, LDB1, LEMD3, LENG8, LEO1, LETM1, LHX2, LIFR, LIG4, LIMS1, LIN37, LIN54, LIN7B, LIN9, LMF2, LMNA, LONP1, LOXHD1, LPCAT1, LRBA, LRIG2, LRP4, LRRC45, LRRC47, LRRC59, LRRCC1, LRRFIP2, LRWD1, LSM1, LSM14A, LTA4H, LTK, LTN1, LUC7L, LUC7L3, LYPLA1, LZIC, LZTFL1, MACF1, MACO1, MADD, MAEA, MAGOHB, MAN2A1, MAN2C1, MANF, MAP2K4, MAP3K11, MAP3K12, MAP3K2, MAP3K3, MAP3K4, MAP3K5, MAP3K7, MAP4K5, MAPK10, MAPK11, MAPK13, MAPKBP1, MAPRE1, MARCHF5, MARK2, MARK3, MAT1A, MAT2A, MAX, MBD3, MBLAC1, MCM5, MCM6, MDH1, MDH2, MDN1, ME1, MEIS2, METAP2, METTL14, METTL25, METTL3, MFAP1, MFN1, MFN2, MFSD6, MGAT5, MGST3, MIB1, MICOS10, MIEN1, MIF, MIMS1, MLX, MNAT1, MNS1, MORC2, MORF4L1, MORN3, MOV10L1, MPDZ, MPP2, MPPED1, MRAS, MRC1, MRC2, MROH1, MRPL12, MRPL46, MRPS16, MRPS25, MRPS35, MRPS5, MRPS9, MSH4, MSI1, MSI2, MSN, MT-CO1, MT-CO2, MT-ND2, MT-ND4, MT-ND5, MTA3, MTHFD1, MTRFR, MTSS2, MVP, MYCBP, MYCBP2, MYEF2, MYG1, MYH11, MYL1, MYL12B, MYL6B, MYL9, MYO15A, MYO1E, MYO6, MYO7A, MYOF, NAA15, NAA20, NAA40, NACA, NALCN, NAP1L1, NAPEPLD, NARS1, NAV2, NCAM1, NCAPD2, NCAPH, NCLN, NCOA5, NCOR1, NCSTN, NDRG1, NDUFA12, NDUFA13, NDUFA8, NDUFA9, NDUFAF3, NDUFB5, NDUFB8, NDUFB9, NDUFS1, NDUFS4, NDUFS5, NDUFV1, NEDD8, NEK1, NEK7, NEK8, NEMF, NEO1, NF1, NFAT5, NFIX, NFX1, NIPBL, NIPSNAP1, NISCH, NKX2-4, NME1, NME2, NME8, NNT, NOG, NOMO2, NOP10, NOP56, NOSTRIN, NOTCH2, NPEPPS, NPFFR2, NPHP1, NPR1, NPR2, NPTN, NRXN1, NSA2, NSD1, NSF, NTMT1, NTN1, NUB1, NUBP2, NUCB1, NUCLEOLIN, NUDC, NUDCD1, NUDCD3, NUDT18, NUDT9, NUP205, NUP210, NUP50, NVL, ODAD3, ODAD4, ODC1, OGDHL, OGFR, OGT, OLA1, OMA1, ONECUT1, OPLAH, OSBP2, OSBPL2, OSBPL9, OTOF, OTUD5, OXA1L, OXCT1, OXR1, P2RX4, P4HB, PA2G4, PABPC4, PACRG, PAFAH1B1, PAK1, PAK3, PAM, PAN3, PAPSS2, PARP2, PARP3, PARVB, PBRM1, PBX3, PC, PCCA, PCCB, PCDH1, PCDH11X, PCDH11Y, PCDH9, PCDHB10, PCDHGA7, PCIF1, PCK1, PCK2, PCSK1, PCSK2, PDCD11, PDCD4, PDE2A, PDE4D, PDIA3, PDIA5, PDP2, PDS5B, PDZRN4, PELI2, PELO, PFDN2, PFDN4, PFDN6, PGBD3, PGD, PGK1, PGLYRP2, PGM1, PGRMC2, PHACTR4, PHB1, PHF10, PHF7, PHKB, PHTF2, PI16, PI4KA, PICK1, PIGP, PIGT, PIK3C3, PIM1, PIP4K2B, PITPNA, PITPNB, PIWIL1, PKD1L2, PKD2, PKD2L1, PKM, PKN2, PLAC8, PLAC8L1, PLCB4, PLCE1, PLCXD3, PLEKHB2, PLEKHM3, PLK1, PNKP, PNN, PNPLA7, POGK, POLA1, POLG, POLH, POLR2A, POLR2B, POLR2K, POLRMT, POMGNT1, POR, PORCN, PPEF1, PPFIA2, PPFIBP1, PPIB, PPIG, PPM1A, PPP1CA, PPP1R12B, PPP2CA, PPP2R1A, PPP2R2A, PPP3R1, PPP4R3A, PRDX2, PRDX3, PRDX5, PRELID3B, PRKAA2, PRKACA, PRKAG1, PRKAR1B, PRKAR2A, PRKCA, PRKCE, PRKCI, PRKCSH, PRKDC, PRKG1, PRMT1, PRMT8, PRP4K, PRPF19, PRPF38A, PRPF38B, PRPF6, PRPF8, PRSS12, PRXL2B, PSD3, PSENEN, PSMA4, PSMB1, PSMB4, PSMB7, PSMC4, PSMC5, PSMD1, PSMD12, PSMD13, PSMD14, PSMD3, PSMD4, PTBP1, PTF1A, PTK7, PTP4A3, PTPN23, PTPN4, PTPRN2, PTRH2, PURA, PYGM, QDPR, QPCT, QPRT, RAB11A, RAB11FIP3, RAB1A, RAB28, RAB2A, RAB39B, RAB3C, RAB7A, RAB8A, RABGAP1L, RAC1, RAC2, RACK1, RAD23A, RAD50, RAD54L2, RAF1, RALA, RALGAPA1, RAN, RANBP10, RAP1B, RAPGEF4, RARS1, RASGRF1, RASSF1, RASSF8, RBBP5, RBBP6, RBBP7, RBCK1, RBM10, RBM18, RBM22, RBM25, RBM39, RBM4, RBM8A, RBPMS, RBSN, RBX1, RCC1, RCN1, RCN2, RECQL, RECQL5, RERE, REV1, RGS5, RGS7, RHOA, RIBC2, RIC1, RIGI, RIIAD1, RILPL1, RIMS2, RIPOR2, RMDN1, RMND1, RNASEH1, RNF11, RNF123, RNF150, RNF185, RNF31, RNF40, ROR1, RPGRIP1L, RPL11, RPL12, RPL13, RPL13A, RPL17, RPL18, RPL18A, RPL19, RPL21, RPL22, RPL23, RPL23A, RPL24, RPL26, RPL27, RPL27A, RPL28, RPL29, RPL3, RPL30, RPL31, RPL32, RPL35A, RPL36, RPL36A, RPL37A, RPL38, RPL39, RPL5, RPL6, RPL7, RPL7A, RPL8, RPL9, RPLP0, RPLP1, RPLP2, RPN1, RPN2, RPS10, RPS11, RPS12, RPS13, RPS14, RPS15, RPS15A, RPS16, RPS17, RPS19, RPS2, RPS20, RPS21, RPS23, RPS25, RPS28, RPS3, RPS3A, RPS4Y1, RPS5, RPS6KB1, RPS6KB2, RPS7, RPS8, RPS9, RPSA, RRM1, RRS1, RSBN1L, RSPH1, RSPH14, RSPH3, RSPH4A, RSPH6A, RSPH9, RSRC2, RTF1, RTN1, RUNDC1, RUSF1, RUVBL1, RUVBL2, RYK, RYR2, SAMHD1, SAP18, SAR1A, SARAF, SARNP, SART1, SART3, SAXO2, SBF2, SCAMP1, SCAP, SCAPER, SCGN, SCLT1, SCO1, SCYL1, SCYL2, SDAD1, SDCBP, SDHA, SDHB, SDHC, SDHD, SDSL, SEC11C, SEC13, SEC14L2, SEC24C, SEC31A, SEC61B, SEC61G, SEL1L, SEL1L3, SELENOF, SELENOT, SELENOW, SEPHS1, SEPTIN11, SEPTIN4, SEPTIN7, SERP2, SET, SETD2, SETMAR, SF1, SF3A1, SF3A2, SF3A3, SF3B1, SF3B2, SF3B3, SF3B5, SF3B6, SFSWAP, SGSM1, SGTB, SH3GLB1, SHANK3, SIDT1, SIK2, SIN3A, SKI, SKP1, SLC12A5, SLC12A9, SLC15A2, SLC18A3, SLC20A1, SLC25A12, SLC25A30, SLC25A44, SLC2A1, SLC2A3, SLC30A2, SLC30A9, SLC35E1, SLC38A11, SLC39A10, SLC39A7, SLC40A1, SLC46A3, SLC4A10, SLC5A7, SLC60A1, SLC6A5, SLC9B2, SLMAP, SLU7, SMAD3, SMAD4, SMARCA1, SMARCA4, SMARCA5, SMARCAD1, SMARCB1, SMARCC2, SMARCD1, SMC1A, SMC3, SMC4, SMDT1, SMG6, SMIM14, SMYD1, SMYD5, SNAP25, SND1, SNRK, SNRNP200, SNRNP70, SNRPB, SNRPC, SNRPD2, SNRPD3, SNRPF, SNTB1, SNW1, SNX2, SNX25, SNX27, SNX32, SOAT1, SOCS7, SOD2, SORT1, SOX2, SPAG1, SPAG17, SPAST, SPCS1, SPCS2, SPCS3, SPEF2, SPEN, SPG7, SPINT3, SPON1, SPR, SPTAN1, SPTBN1, SPTLC1, SRCAP, SRGAP1, SRGAP3, SRP68, SRP72, SRPK3, SRPRA, SRPRB, SRRT, SRSF1, SRSF10, SRSF4, SRSF6, SSR1, SSR2, SSR3, SSRP1, SSTR1, ST13, STIM1, STIP1, STK10, STK3, STK36, STK38L, STK4, STOM, STOML3, STRIP1, STRN, STT3A, STUM, STX16, STXBP1, STXBP2, STXBP5, SUCLA2, SUGP1, SUGT1, SUPT16H, SUPT5H, SUPT6H, SUZ12, SYAP1, SYDE2, SYK, SYMPK, SYN2, SYNGR2, SYP, SYT1, SYT11, SYT14, SYT15, SYT9, TAF1, TAGLN3, TAOK1, TAOK2, TARDBP, TBC1D13, TBC1D14, TBC1D25, TBC1D30, TBC1D31, TBCA, TBCB, TCAF2, TCEA2, TCHP, TCP1, TDRKH, TECR, TEKT1, TEKT2, TEKT3, TEKT4, TENM2, TENT4A, TENT5C, TENT5D, TEP1, TEX2, TEX9, TH, THOC1, THOC2, TIA1, TIGD1, TIGD6, TIMCC, TIPE1, TKT, TLE3, TLN1, TM2D1, TM2D2, TM9SF4, TMBIM1, TMED10, TMED4, TMED7, TMEM129, TMEM14C, TMEM184C, TMEM222, TMEM258, TMEM33, TMEM50B, TMF1, TMPRSS2, TMPRSS9, TNFAIP8, TNIK, TOB2, TOGARAM1, TOMM20, TOMM40, TOMM70, TOP1, TOP2A, TP63, TPD52L2, TPGS1, TPI1, TPM1, TPM3, TPR, TPRG1, TPT1, TRA2A, TRA2B, TRAF3, TRAF4, TRAF5, TRAF6, TRAM1, TRAP1, TRAPPC11, TRHDE, TRIM9, TRIO, TRIP11, TRIP12, TRMT1L, TRPA1, TRPC6, TRPM2, TRPM3, TRPM6, TRPT1, TSFM, TSGA10, TSPAN11, TSPAN17, TSPAN6, TSPAN9, TSPOAP1, TSTD1, TTBK1, TTC38, TTLL9, TTN, TUBA1A, TUBA1C, TUBB4B, TUFM, TUSC3, TXLNA, TXN, TXNDC11, TXNDC17, TXNDC9, TXNRD1, TXNRD2, U2AF1, U2AF2, U2SURP, UBA1, UBA52, UBAC1, UBB, UBE2B, UBE2D2, UBE2G1, UBE2G2, UBE2I, UBE2L3, UBE2M, UBE2N, UBE2V1, UBE2Z, UBL3, UBL5, UBR2, UBR3, UBR4, UBR5, UBXN4, UCHL3, UCHL5, UFC1, ULK2, UNC13B, UNC50, UNC5B, UNC80, UNG, UPF3B, UQCC1, UQCRC1, UQCRFS1, UQCRQ, USP14, USP2, USP32, USP5, USP6NL, USP7, UTP14A, VAMP1, VAPA, VBP1, VCP, VDAC1, VDAC2, VMP1, VPS13C, VPS18, VPS28, VPS29, VPS35, VPS37C, VPS45, VPS4A, VPS51, VWA3A, VWA3B, VWA5A, WAPL, WASL, WDFY3, WDR46, WDR47, WDR49, WDR70, WDR81, WDR83OS, WDR86, WNK1, WSB1, WWOX, XBP1, XIAP, XIRP2, XPA, XRCC5, XRN1, XRN2, YBX2, YBX3, YIF1B, YIPF3, YME1L1, YPEL5, YTHDC1, YTHDF2, YWHAE, YWHAZ, ZBED5, ZBED8, ZC2HC1A, ZC3H12C, ZCWPW1, ZDHHC2, ZDHHC3, ZDHHC7, ZFAND5, ZFR, ZGPAT, ZMPSTE24, ZMYM2, ZMYND11, ZNF207, ZNF226, ZNF333, ZNF346, ZNF878, ZNFX1, ZNRD2, ZRANB1, ZRANB2, ZRSR2
